Paper: PMC9355164
Gene lists read by software from the paper's tables and supplementary files (Rummagene). Names were converted to human gene symbols, whatever the organism studied; row order is not kept.

Column: Table1.DOCX-0-Genes
Caption: Click here for additional data file
Genes (38): CASP6, GPX4, PYCARD, IRF2, NLRP7, GSDME, HMGB1, NOD1, CASP5, GSDMD, CASP8, IL1B, CASP1, NLRP3, IL6, CASP3, GZMA, NLRP2, NLRC4, IL18, CASP9, NLRP6, PJVK, IRF1, NOD2, CASP4, AIM2, PLCG1, GSDMB, GSDMC, NLRP1, PRKACA, TNF, GZMB, SCAF11, GSDMA, ELANE, TIRAP

Column: Table1.DOCX-2-Genes; Table1.DOCX-3-Genes
Caption: Click here for additional data file
Genes (37): NLRC4, PJVK, GPX4, GSDMC, SCAF11, AIM2, NLRP1, GSDMD, IRF1, GSDME, IL18, NOD2, NLRP7, CASP6, NOD1, CASP9, CASP3, TIRAP, HMGB1, TNF, IRF2, NLRP2, CASP5, GZMB, CASP8, PLCG1, NLRP3, PRKACA, CASP1, ELANE, PYCARD, GSDMB, IL1B, GZMA, NLRP6, CASP4, IL6
